Paper: PMC2847588
Gene lists read by software from the paper's tables and supplementary files (Rummagene). Names were converted to human gene symbols, whatever the organism studied; row order is not kept.

Column: v1.xml-Table_2-NearestGene_s
Genes (7): ADIPOQ EPO GHR ICAM1 NPY PLEKHH2 TRPC1
